Paper: PMC11827373
Source: Rummagene, which extracts columns of genes from supplementary tables. Genes are given as human symbols even where the study used another organism, and not in the table's order.

Column: 13227_2025_Article_237.nxml-Table_2-Best_human_BLAST
Genes (15): FOXI2 NOG NOP10 CPEB1 PCNA GNL2 DPP3 PUM3 H3-3A PIWIL1 DPP7 MCM2 FOXO1 NOP56 FOXD1
